Paper: PMC8354309
Gene lists read by software from the paper's tables and supplementary files (Rummagene). Names were converted to human gene symbols, whatever the organism studied; row order is not kept.

Column: ijmm-48-03-05009.nxml--Gene_name
Caption: ciliopathic disorders in 2009, several have been included in the group of known ciliopathies (**Table II**)  Newly defined ciliopathiesADCY6CENPFFLCNRAB23TAPT1USP9XSMOKIF7HYLS1; KIF7;GLI3ICKGPR161FAM58A
Genes (12): ADCY6, CCNQ, CENPF, CILK1, FLCN, GLI3, GPR161, KIF7, RAB23, SMO, TAPT1, USP9X
